Paper: PMC4468516
Gene lists read by software from the paper's tables and supplementary files (Rummagene). Names were converted to human gene symbols, whatever the organism studied; row order is not kept.

Column: srep10938-s1.pdf-7-Kinase
Caption: Supplementary Information
Genes (26): ABL1, ALK, CSF1R, CSK, CSNK1G1, EGFR, ERBB2, ERBB4, FES, FLT3, FYN, HCK, IGF1R, INSR, JAK1, JAK2, KIT, LCK, MERTK, MET, MST1R, PTK2, SRC, SYK, TNK2, ZAP70

Column: srep10938-s1.pdf-7-Kinase_1
Caption: Supplementary Information
Genes (25): ABL2, BTK, CDK5, EPHA2, EPHA3, EPHA5, EPHA7, EPHA8, EPHB4, ERBB3, FGFR1, FGFR2, FLT1, ITK, JAK3, KDR, LIMK1, LYN, PIM1, PTK2B, RET, RPS6KA1, STK24, TEK, TYK2

Column: srep10938-s1.pdf-11-Unnamed_1
Caption: Supplementary Information
Genes (32): ABL1, AKT1, AKT2, ALK, BTK, CAMK2G, CAMK4, CHEK1, CHEK2, DAPK1, DDR2, EGFR, EPHA2, FGFR1, IGF1R, INSR, JAK3, KDR, KIT, LCK, MAPKAPK2, MARK2, MET, PDPK1, PRKCA, PRKCE, PRKCQ, RET, ROCK1, RPS6KA1, SYK, ZAP70

Column: srep10938-s1.pdf-11-Unnamed_3
Caption: Supplementary Information
Genes (31): AURKA, CDK5, CDK7, CHUK, CLK3, CSNK1G1, CSNK2A1, GSK3B, LIMK1, MAP2K1, MAP2K6, MAP3K5, MAP3K7, MAP3K9, MAPK12, MAPK14, MAPK3, MAPK8, MKNK2, NEK2, NEK7, PAK4, PIM1, PLK1, PRKAA1, RAF1, STK10, STK24, TGFBR1, VRK2, WNK3
